Paper: PMC11464720
Gene lists read by software from the paper's tables and supplementary files (Rummagene). Names were converted to human gene symbols, whatever the organism studied; row order is not kept.

Column: 41467_2024_52962_MOESM4_ESM.xlsx-Supplementary_Data_4-Target_gene
Genes (21): CACNA1G CANX CD70 CDK16 CEP85 CKB COL6A2 CRABP2 ECH1 FBL GAPDH HSP90AB1 HSPA1A IRS2 KRT8 KTI12 RAN RPS16 RPS18 RPS2 YARS1

Column: 41467_2024_52962_MOESM4_ESM.xlsx-Supplementary_Data_9-Target_gene
Genes (5): CYP11A1 HSD3B2 NEUROD1 STAR TTN

Column: 41467_2024_52962_MOESM6_ESM.xlsx-Fig_2d-Unnamed_0
Genes (8): CANX CKB FBL GAPDH HSP90AB1 RAN RPS16 RPS18

Column: 41467_2024_52962_MOESM6_ESM.xlsx-Fig_2f-Gene
Genes (20): CACNA1G CANX CD70 CDK16 CEP85 CKB COL6A2 CRABP2 ECH1 FBL GAPDH HSP90AB1 IRS2 KRT8 KTI12 RAN RPS16 RPS18 RPS2 YARS1
